Paper: PMC5014570
Gene lists read by software from the paper's tables and supplementary files (Rummagene). Names were converted to human gene symbols, whatever the organism studied; row order is not kept.

Column: v1.xml-Table_2-Symbol
Genes (12): ASB15, CHCHD10, DENND2B, FJX1, KLHL13, MET, RNF149, RXRA, SERINC5, SPRY4, TGIF1, WNT9A
